Paper: PMC3181323
Source: Rummagene, which extracts columns of genes from supplementary tables. Genes are given as human symbols even where the study used another organism, and not in the table's order.

Column: pone.0025235.s004.xls-library_annotation-Unnamed_1
Caption: in which each set of vectors was designed to target a single transcript (Supplementary **Table S1**)  Chromatin modifiers knockdown library. Sequences of knockdown vectors and sequences of primers are depicted.(XLS)  Click here for additional data file
Genes (40): BAZ2A BAZ2B CASR CXXC1 DNMT1 DNMT3A HR HSPBAP1 JARID2 JMJD4 JMJD6 KDM1A KDM1B KDM2A KDM2B KDM3A KDM4A KDM4C KDM5B KDM5C KDM5D KDM6A KDM6B KDM8 MAOA MAOB MBD1 MBD2 MBD3 MBD4 MBD5 MBD6 PAOX PHF2 PHF8 PPOX SETDB1 SETDB2 SMOX UTY

Column: pone.0025235.s004.xls-library_sequence-Methyl_CpG_binding_proteins
Genes (37): BAZ2A BAZ2B CASR CXXC1 DNMT1 DNMT3A HR HSPBAP1 JARID2 JMJD4 JMJD6 KDM1A KDM1B KDM2A KDM2B KDM3A KDM4A KDM4C KDM6A KDM6B KDM8 MAOA MAOB MBD1 MBD2 MBD3 MBD4 MBD5 MBD6 PAOX PHF2 PHF8 PPOX SETDB1 SETDB2 SMOX UTY
